Gene lists read by software from the paper's tables and supplementary files (Rummagene). Names were converted to human gene symbols, whatever the organism studied; row order is not kept.

Genes (8): ASL ASS1 CPS1 GAPDH GLS2 GPX4 NQO1 OTC
Column: mmc1.docx-1-DNA_sequence_name

Paper: PMC13601060
